Paper: PMC12410512
Source: Rummagene, which extracts columns of genes from supplementary tables. Genes are given as human symbols even where the study used another organism, and not in the table's order.

Column: v1.xml-Table_3-FC
Genes (20): A2ML1, OPTN, CMPK2, MGST1, LARP1, TBCD, VAMP8, VBP1, BLVRB, IGFBP3, WFDC2, STK26, SND1, CBR3, PSCA, VSX2, PDXK, EXOC5, CRYL1, SLPI

Column: v1.xml-Table_3-ProteinAcronym
Genes (31): SND1, BLVRB, PRPSAP1, RBP1, CBR3, CMPK2, RPS9, RPL29, CXCL17, STK26, VBP1, MGST1, SLPI, STXBP2, TBCD, IGFBP3, CRYL1, VAMP8, DSP, A2ML1, EXOC5, PSCA, WFDC2, PDXK, VPS13C, OPTN, MOCS2, LARP1, SFN, SERPINB9, ASS1
